Source: Rummagene, which extracts columns of genes from supplementary tables. Genes are given as human symbols even where the study used another organism, and not in the table's order.

Genes (233): ACAN ACSF3 ADAMTS6 ADGRE2 ADGRL3 ADIRF ALDOA ANAPC11 ANP32A APOBEC1 AQP8 AQP9 ARFGAP2 ARHGEF26 ARHGEF40 ARVCF ASB9 ASH1L ATP6V0E1 AURKA BCAT1 BORCS6 BPNT1 BRCA1 BRPF3 CA1 CA2 CA9 CACHD1 CADPS CCT7 CDH24 CDK4 CDON CELSR3 CEMIP CEP135 CFI CGREF1 CHD8 CHI3L1 CHIC1 CKAP5 CLCC1 CLEC4E CNOT2 COBLL1 COL11A1 COL12A1 COPS8 COXFA4 CSF3R CSGALNACT1 CST1 CTAGE9 CTSH DAG1 DGKQ DGKZ DIDO1 DIS3L DNMT3B DPH2 DPP3 DSC3 DSG3 DYSF ECT2 EFTUD2 EIF3C EIF4G1 ELN ENOX2 ETV4 EVA1A EZH2 FABP6 FAM135A FANCB FAP FBXO41 FDX2 FGR FZD6 G3BP1 GMPS GNB2 GPRASP1 GPS1 GRHL3 GRIN2B H2BC21 HDAC6 HEATR5B HELQ HMGB1 HYAL2 IER2 IFT70A IGF2 INO80 IPO4 IPO5 IQCE IRAG1 JADE3 JUN KBTBD4 KCNC4 KIAA1549L KLC4 KLK6 KRABD4 KRT80 KYAT1 LGALS8 LIN54 LMLN LRCH1 LRP8 MAP1A MASTL MCM10 MCTP1 MDN1 ME1 MEFV MEN1 MEST METTL13 MME MMP7 MOAP1 MPG MRM2 MTA2 MYC MYCBP MYO7A NDRG3 NDUFA13 NEB NEK11 NEK6 NFIA NHS NLN NLRC4 NLRP3 NME1 NOTUM NR2C1 NT5C3B OAZ1 ORC1 OSBPL9 PAICS PARPBP PCSK5 PCSK7 PLEKHG4 PLEKHG5 PPP4C PSPH PTK7 RACK1 RIN3 RPL18 RPL7 RPS6KL1 RUVBL2 SAMD3 SCN9A SEC13 SEC16A SEC61A2 SENP1 SF3B5 SGCD SH3TC2 SIL1 SIPA1 SLAIN1 SLBP SLC16A4 SLC3A2 SLC4A11 SLC9B2 SLCO3A1 SNRPD2 SOX4 SPOCD1 SRCAP STARD8 STT3A SUN1 SVEP1 TAMM41 TAS2R30 TCF12 TGFBI TGFBR1 TIMM50 TMEM184B TMEM203 TMIGD1 TNC TNFRSF19 TNFSF11 TNK2 TNS2 TOM1L1 TOP1MT TRMT1 TRNT1 TTYH3 TUSC1 TWF1 UBA52 UBC UBE2D2 UBE2D3 UTP14A WDR62 WDR90 WNT2 WNT5A ZBTB10 ZBTB20 ZNF202 ZNF532 ZNF92 ZSCAN31
Column: mmc2.xlsx-ST3-Up-Down_PTs-Gene_ID
Caption: Supplementary data 2

Genes (234): ACAN ACSF3 ADAMTS6 ADGRE2 ADGRL3 ADIRF ALDOA ANAPC11 ANP32A APOBEC1 AQP8 AQP9 ARFGAP2 ARHGEF26 ARHGEF40 ARVCF ASB9 ASH1L ATP6V0E1 AURKA BCAT1 BORCS6 BPNT1 BRCA1 BRPF3 CA1 CA2 CA9 CACHD1 CADPS CCT7 CDH24 CDK4 CDON CELSR3 CEMIP CEP135 CFI CGREF1 CHD8 CHI3L1 CHIC1 CKAP5 CLCC1 CLEC4E CNOT2 COBLL1 COL11A1 COL12A1 COPS8 COXFA4 CSF3R CSGALNACT1 CST1 CTAGE9 CTSH DAG1 DGKQ DGKZ DIDO1 DIS3L DNMT3B DPH2 DPP3 DSC3 DSG3 DYSF ECT2 EFTUD2 EIF3C EIF4G1 ELN ENOX2 ETV4 EVA1A EZH2 FABP6 FAM135A FANCB FAP FBXO41 FDX2 FGR FZD6 G3BP1 GMPS GNB2 GPRASP1 GPS1 GRHL3 GRIN2B H2BC21 HDAC6 HEATR5B HELQ HMGB1 HYAL2 IER2 IFT70A IGF2 INO80 IPO4 IPO5 IQCE IRAG1 JADE3 JUN KBTBD4 KCNC4 KIAA1549L KLC4 KLK6 KRABD4 KRT80 KYAT1 LGALS8 LIN54 LMLN LRCH1 LRP8 MAP1A MASTL MCM10 MCTP1 MDN1 ME1 MEFV MEN1 MEST METTL13 MME MMP7 MOAP1 MPG MRM2 MTA2 MYC MYCBP MYO7A NDRG3 NDUFA13 NEB NEK11 NEK6 NFIA NHS NLN NLRC4 NLRP3 NME1 NOTUM NR2C1 NT5C3B OAZ1 ORC1 OSBPL9 PAICS PARPBP PCSK5 PCSK7 PLEKHG4 PLEKHG5 PPP4C PSPH PTK7 RACK1 RIN3 RPL18 RPL7 RPS6KL1 RUVBL2 SAMD3 SCN9A SEC13 SEC16A SEC61A2 SENP1 SF3B5 SGCD SH3TC2 SIL1 SIPA1 SLAIN1 SLBP SLC16A4 SLC3A2 SLC4A11 SLC9B2 SLCO3A1 SNRPD2 SOD2 SOX4 SPOCD1 SRCAP STARD8 STT3A SUN1 SVEP1 TAMM41 TAS2R30 TCF12 TGFBI TGFBR1 TIMM50 TMEM184B TMEM203 TMIGD1 TNC TNFRSF19 TNFSF11 TNK2 TNS2 TOM1L1 TOP1MT TRMT1 TRNT1 TTYH3 TUSC1 TWF1 UBA52 UBC UBE2D2 UBE2D3 UTP14A WDR62 WDR90 WNT2 WNT5A ZBTB10 ZBTB20 ZNF202 ZNF532 ZNF92 ZSCAN31
Column: mmc2.xlsx-ST3-Up-Down_PTs-Gene_Symbol
Caption: Supplementary data 2

Genes (144): ACAN ADGRE2 ADIRF ALDOA ANAPC11 ANP32A APOBEC1 AQP9 ARFGAP2 ARHGEF40 ARVCF ASB9 ASH1L AURKA BPNT1 BRCA1 CDH24 CELSR3 CEMIP CEP135 CFI CGREF1 CHD8 CHI3L1 CHIC1 CLCC1 CNOT2 COBLL1 COL11A1 COXFA4 CSF3R CSGALNACT1 CTAGE9 CTSH DAG1 DGKQ DGKZ DIS3L DNMT3B DPH2 DSC3 DSG3 DYSF EFTUD2 EIF3C EIF4G1 ENOX2 ETV4 EVA1A FAP FDX2 FGR FZD6 GMPS GNB2 GPRASP1 H2BC21 HEATR5B HELQ HYAL2 IFT70A IGF2 INO80 IPO4 IPO5 IRAG1 JADE3 JUN KCNC4 KIAA1549L KLC4 KRT80 LIN54 LMLN LRCH1 LRP8 MAP1A MASTL MCM10 ME1 MEN1 MEST METTL13 MME MMP7 MOAP1 MPG MTA2 MYCBP NDUFA13 NEB NEK11 NLN NLRC4 NME1 NOTUM NR2C1 ORC1 PARPBP PLEKHG4 PLEKHG5 PSPH PTK7 RACK1 RPL7 RPS6KL1 RUVBL2 SCN9A SEC13 SEC16A SENP1 SGCD SH3TC2 SIL1 SLC16A4 SLC3A2 SLC4A11 SLC9B2 SLCO3A1 SNRPD2 SOD2 SOX4 SPOCD1 SRCAP STT3A TAMM41 TCF12 TGFBI TGFBR1 TIMM50 TNFSF11 TNS2 TOP1MT TRNT1 TTYH3 UBA52 UBE2D2 WDR62 WDR90 WNT2 WNT5A ZBTB10 ZNF202 ZNF92
Column: mmc2.xlsx-ST7-Up-Down_most-Up-regulated_protein-coding_genes_in_7_samples
Caption: Supplementary data 2

Genes (5): AQP8 CA2 PCSK5 SVEP1 TMIGD1
Column: mmc2.xlsx-ST7-Up-Down_most-Down-regulated_protein-coding_genes_in_7_samples
Caption: Supplementary data 2

Genes (817): AAAS ABCA8 ABCC2 ABCC3 ABCG2 ABI3BP ABLIM1 ABR ACADM ACHE ACLY ACSL1 ACSM3 ACTC1 ADAMDEC1 ADAMTS12 ADAMTS4 ADAMTSL1 ADGRL3 ADGRV1 ADPRH ADTRP AGAP3 AGO2 AGR3 AHCYL2 AIRIM AJUBA AKAP1 AKAP13 AKAP19 AKAP7 ALDH3A2 ALDOA ALDOB ALG3 ALPI ANAPC11 ANKFY1 ANKMY1 ANKRA2 ANKZF1 ANLN ANO5 ANO7 ANP32A APOBEC1 APOO AQP8 AQP9 ARFGAP2 ARFRP1 ARHGAP17 ARHGAP44 ARHGEF9 ARVCF ASAH1 ASB2 ASB9 ASL ASPG ASPM ASPSCR1 ATL2 ATP13A4 ATP13A5 ATP2A3 ATP5PB ATP8A2 ATXN2L AURKB B3GALNT2 B4GALNT1 BAG6 BAIAP3 BBLN BCAS1 BCHE BCL2L12 BCL2L2-PABPN1 BEST2 BGN BID BMP3 BNIP2 BRD1 BRINP3 BSCL2 BTNL8 C19orf12 C4orf54 C5orf24 C9orf72 CA1 CA12 CA2 CA7 CABP1 CACNA1A CACYBP CADPS CALCOCO1 CALD1 CALU CAPN3 CAPN5 CASP8 CASR CAST CBFA2T2 CBS CC2D2A CCDC12 CCDC152 CCDC68 CCL28 CCNG1 CCT6A CCT7 CD101 CD164L2 CD200R1 CD274 CD36 CD70 CDC25C CDC40 CDC42BPA CDC45 CDH3 CDIN1 CDK15 CDK4 CELSR1 CELSR3 CENPA CENPT CEP41 CEP44 CFAP251 CFAP92 CFI CGREF1 CHEK1 CHEK2 CHGA CHGB CHI3L1 CHIC1 CHLSN CHN1 CHRFAM7A CHST5 CIAO3 CKMT1B CLCA1 CLCA2 CLDN12 CLEC4D CLEC4E CLINT1 CLN3 CMTM7 CNIH3 COBLL1 COG6 COL10A1 COL11A1 COL12A1 COL16A1 COL1A1 COL1A2 COL28A1 COL3A1 COL4A6 COL8A1 COPS8 COQ6 COXFA4 CPNE1 CPXM1 CRACD CRYBA2 CRYZL1 CS CSF1 CSMD1 CSNK1D CSRNP2 CST1 CTHRC1 CUL5 CUL9 CUTA CXCL2 CXCL5 CYP19A1 DCAF17 DCAKD DDR1 DDX24 DDX39B DDX47 DENND10 DENND2B DGAT2 DGKZ DHRS9 DIAPH3 DIS3L DLST DMKN DNAAF4 DNAJB11 DNAJC12 DNAJC14 DNHD1 DNM3 DPEP1 DPF3 DPH2 DPM3 DPP3 DSC3 DSCAML1 DUOX1 DUSP9 E2F4 E2F6 EDAR EDIL3 EEF1G EEF2KMT EFNA1 EFTUD2 EI24 EIF3C EIF5A ELMO2 EML2 EMP2 ENAM ENOX2 ENTPD6 EPHA7 EPHB1 EPHB4 EPOR ERI3 ESM1 ESR2 ETV4 EXOC7 EYS FAAP20 FADS1 FAM135B FAM227A FAM43A FAM50A FAP FASN FCAR FCER2 FCGR3B FCHO1 FDXR FGF19 FGFR2 FGR FHOD3 FIRRM FMO5 FPR1 FZD6 G3BP1 GABRA2 GARNL3 GAS1 GATAD2A GBX2 GCG GCNT2 GHR GIT1 GLB1 GLP2R GMFB GMPS GNB2 GP9 GPAT3 GPR84 GPX4 GRAMD1B GRB10 GRIA4 GSTM2 GUCA2B GUCD1 GUCY1A1 H2AC13 H2BC21 HCCS HCFC1 HCFC1R1 HDAC4 HDAC6 HDGF HDX HEATR5B HELQ HEPACAM2 HEXIM1 HHIP HHLA2 HILPDA HLA-A HLTF HMBS HMGA1 HMGXB3 HNRNPL HNRNPUL1 HOXB4 HPGD HRCT1 HS3ST4 HSD17B2 HSD17B4 HSD3B7 HSP90AB1 HTR3C HYAL2 IAH1 ICAM1 ID1 IFITM2 IFT70A IKZF5 IL11 IL1B IL1RAP IL1RAPL1 IL1RN IL6 ING1 INHBA INO80 INTS11 INTS6 INTS7 IPO5 IQCB1 IQCE IRAG1 IRAG2 IRAK1 IRF3 ITPRID1 IWS1 JMJD6 JPT1 JUN KANSL2 KARS1 KAZN KBTBD4 KCNC4 KCTD18 KDSR KIAA0930 KIAA1549L KIN KLK11 KLRC1 KRT16 KRT17 KRT80 KYAT1 L3MBTL3 LARGE2 LARP1 LARP4 LETMD1 LGALS9C LGI1 LOX LOXL2 LRBA LRP8 LRRC19 LRRC59 LRRFIP2 LSAMP LSM12 LUM LY6E LYRM1 MAB21L4 MACIR MAN1B1 MAOA MAP1A MAPK14 MAPKBP1 MAST2 MCM10 MCM3 MCRIP1 MCTP1 MDFI ME1 MEIS2 MEST METAP2 METTL13 METTL15 METTL25 MFSD12 MGST3 MIA2 MMP20 MMP7 MMP8 MOAP1 MOB4 MOSMO MPG MPZ MRC2 MS4A14 MSI2 MSX1 MT1F MT1H MTDH MTUS1 MUC2 MUC4 MYBL2 MYC MYCBP MYLK MYO15B MYO1D MYO3A MYOC MYOM1 NAA80 NAALADL1 NAP1L4 NAPA NAT16 NAV2 NBPF1 NCAM1 NCF2 NCOA7 NDRG2 NDUFA13 NDUFC1 NDUFS2 NEB NECAB3 NEDD4 NEDD4L NEO1 NEU4 NF2 NFASC NFATC4 NGEF NHERF4 NLGN1 NLK NLRC4 NLRC5 NME1 NONO NOP2 NOP53 NOSIP NOVA1 NPB NPC2 NPY1R NR1H4 NR3C2 NRG1 NRG4 NRXN1 NSD2 NSG1 NT5C3B NT5E NTRK2 NUDT17 NUP37 OAS3 OAZ1 ODC1 OLFML2B OLR1 OTOG OTOP2 OVOL3 PABPC1 PADI2 PAQR4 PASK PCDH11X PCDH11Y PCDH19 PCED1A PCK1 PCLAF PCSK5 PDE2A PDE4C PDE9A PDGFC PDIA5 PDZK1 PEX5 PFKP PGM2 PHC1 PHC2 PHF3 PHLDB2 PHTF1 PIGX PIGZ PITX2 PJA1 PKD1 PKIB PLA2G10 PLAC8 PLAUR PLEKHG5 PLIN1 PLIN2 PLP1 POLD2 POLR2H POU2F3 PPIF PPP3CA PPP4C PRDM10 PROX1 PRP4K PRR5 PRR7 PSMC3IP PSPH PTCD2 PTCH1 PTHLH PTK7 PTPRK PTPRN2 PTTG1 PWP1 PXK PXYLP1 PYCR1 RAB10 RAB34 RACGAP1 RACK1 RAD54B RBM27 RCBTB2 RCN1 RELN REPS1 RERG RETNLB RETREG1 REXO5 RFC4 RFX8 RHBDL2 RHOH RHOT2 RNF139 RNF166 RNF175 ROBO2 ROMO1 RPL10 RPL18 RPL37A RPS5 RPS6KL1 RPUSD1 RTN4 RUNDC3B RUVBL2 S100A4 SALL4 SAMD3 SCAMP4 SCD SCG2 SCN4B SCN7A SCN9A SCNN1B SCNN1G SCRN3 SEC14L2 SEC16A SELENOP SEMA6A SEPTIN2 SERPINH1 SFR1 SFRP4 SFTA2 SH2D6 SH2D7 SH3BGR SH3GL2 SH3GLB1 SHANK2 SI SIGLEC10 SIL1 SLAIN1 SLC11A1 SLC15A2 SLC16A10 SLC16A4 SLC17A4 SLC17A8 SLC17A9 SLC18A2 SLC22A23 SLC23A3 SLC25A3 SLC25A35 SLC25A39 SLC25A43 SLC29A1 SLC2A11 SLC2A8 SLC30A10 SLC35F2 SLC39A4 SLC3A2 SLC44A1 SLC4A10 SLC4A4 SLC4A5 SLC5A8 SLC60A1 SLC6A19 SLC6A6 SLC9B2 SLCO4A1 SLIT2 SLITRK5 SLMAP SMAD5 SMC2 SMG1 SMN1 SMOX SNRPA SNRPD2 SNRPE SNTG2 SOX1 SPACA9 SPECC1 SPEF2 SPIB SPIN1 SPINK5 SPIRE1 SPNS1 SPON2 SQSTM1 SRPK3 SRPX2 SRSF2 SSR4 ST6GALNAC1 ST6GALNAC6 ST7 STAU1 STC1 STC2 STIMATE-MUSTN1 STK16 STK36 STMN3 STMND1 STT3A STXBP6 SULF1 SULT1B1 SUMF2 SUN1 SUOX SUV39H1 SYNGAP1 SYT10 TADA2B TAFAZZIN TAMM41 TBC1D14 TCEA3 TCEAL4 TCF12 TCF25 TCN1 TESC TEX11 TGM6 THOC5 THY1 TIMELESS TK1 TLCD4 TM7SF2 TMEFF2 TMEM132A TMEM132D TMEM168 TMEM171 TMEM175 TMEM177 TMEM182 TMEM198 TMEM225 TMEM253 TMEM255B TMEM72 TMIGD1 TMPRSS4 TNFRSF19 TNFSF11 TNK2 TOP1MT TOP6BL TPH1 TPSG1 TRA2A TRAPPC2L TRARG1 TRIB3 TRIM27 TRIM40 TRIP12 TRIP13 TRMT1 TRMT10A TRNT1 TROAP TRPM6 TSPOAP1 TTLL6 TTYH3 TUBA4A TUSC1 TXNRD3 U2AF1L4 UBA52 UGP2 UGT2A3 UGT2B17 ULBP1 UNC5B USP54 UTP14A VASH2 VEGFA VIPR1 VLDLR VPS37A VRK3 VSTM2A VWC2 WDR62 WDR73 WDR90 WFDC10A WNT2 WNT5A XIRP1 XPO5 YEATS4 YY1AP1 ZBTB10 ZC3H11A ZCWPW2 ZDHHC5 ZFAT ZFP36 ZNF174 ZNF180 ZNF19 ZNF28 ZNF354A ZNF445 ZNF461 ZNF536 ZNF566 ZNF615 ZNF695 ZNF816 ZNF880
Column: mmc2.xlsx-ST9-All-RT-PT-pairs-PT_GeneID
Caption: Supplementary data 2

Paper: PMC7695927
